Paper: PMC9870909
Gene lists read by software from the paper's tables and supplementary files (Rummagene). Names were converted to human gene symbols, whatever the organism studied; row order is not kept.

Column: 41413_2023_Article_244.pdf-9-Unnamed_0
Genes (8): CXCL9 DKK2 FOXP3 MT-CO2 NDP PDK4 SGK1 TOB1
